Source: Rummagene, which extracts columns of genes from supplementary tables. Genes are given as human symbols even where the study used another organism, and not in the table's order.

Genes (19): ZEB2 SYVN1 PAFAH1B1 CBL NEDD4L UBE4A FZR1 PML GNB1 TRIM33 NEDD4 SMURF1 CBLC PHRF1 RNF167 STUB1 GNB2 FBXO3 UBE4B
Column: FSB2-35-e21943-s002.docx-1-Gene_symbol

Paper: PMC12316083
